Paper: PMC12482462
Source: Rummagene, which extracts columns of genes from supplementary tables. Genes are given as human symbols even where the study used another organism, and not in the table's order.

Column: 13075_2025_3635_MOESM1_ESM.pdf-5-Gene_Symbol
Genes (49): ACTA2 BAG2 BCL2L2 BIRC5 BOK CALD1 CAVIN2 CDC27 CDCA3 CDK1 CDKN1A CDKN3 CEMIP CENPF CENPH CNN1 CNN2 COL5A2 EIF2S2 FHL1 FSTL1 GDF6 GLB1 GTSE1 IFI6 IL7R INSIG1 ITGA1 ITGA3 LAMP1 LDLR LMOD1 LOXL1 MKI67 MMP14 MMP2 MVK MYL6 MYO1B NGF P4HA1 S100A16 SERPINE1 TAGLN TGFB1I1 TPM1 TPM2 TRIAP1 VEGFA
